Paper: PMC8617960
Gene lists read by software from the paper's tables and supplementary files (Rummagene). Names were converted to human gene symbols, whatever the organism studied; row order is not kept.

Column: diagnostics-11-01990.nxml--Feature_Category
Caption: one CSV file. The physicochemical properties used in the current study are illustrated in **Table 2**  Physicochemical properties usedF1F2F3F4F5F6F7F8F9F10F11F12F13F14F15F16
Genes (10): F10 ATP5PF F2 F3 F11 F12 F9 F7 F8 F5
